Source: Rummagene, which extracts columns of genes from supplementary tables. Genes are given as human symbols even where the study used another organism, and not in the table's order.

Genes (10): CD274, ACLY, S100A11, ATF4, ACSL4, S100A10, ABCG2, LDHB, MYC, SREBF2
Column: v1.xml-Table_1-Protein

Paper: PMC13664435
